Paper: PMC3052446
Gene lists read by software from the paper's tables and supplementary files (Rummagene). Names were converted to human gene symbols, whatever the organism studied; row order is not kept.

Column: 125_2010_2002_MOESM2_ESM.xls-gwascatalog_04-20-10-Unnamed_10
Caption: returned hits indicating reported SNPs, their respective p values and associated genes (ESM Table **2**)  GWAS catalog search resultsa (XLS 45.5 kb)
Genes (21): PRDM5, ADRA2A, ATP8B4, ZMAT4, MADD, FADS1, ADCY5, SLC44A3, G6PC2, TSHR, SLC2A2, MTNR1B, TCF7L2, PROX1, PDE4B, C2CD4B, CRY2, GLIS3, SLC30A8, GCKR, GCK
